Gene lists read by software from the paper's tables and supplementary files (Rummagene). Names were converted to human gene symbols, whatever the organism studied; row order is not kept.

Genes (7): HLA-A, HLA-B, HLA-C, HLA-DPB1, HLA-DQA1, HLA-DQB1, HLA-DRB1
Column: v1.xml-Table_II-Locus

Paper: PMC3165112
